Paper: PMC3413526
Gene lists read by software from the paper's tables and supplementary files (Rummagene). Names were converted to human gene symbols, whatever the organism studied; row order is not kept.

Column: 2043-9113-2-10-S1.doc-1-Gene_Symbls_1
Caption: shows that all of the ortholog relationships (25/25) are one to one (Additional file **1**)  Additional file 1Supporting Information  Click here for file
Genes (21): SERPINE1 CACNA1H CACNA1D CACNB4 ESRRA F2 CACNB1 SCN5A ESRRG CACNA1C CACNB2 CACNB3 ACSL4 HMGCR SLC29A1 CALM1 PPARG CACNA1F CACNA1S CACNA1G CACNA1I
